Paper: PMC8505809
Gene lists read by software from the paper's tables and supplementary files (Rummagene). Names were converted to human gene symbols, whatever the organism studied; row order is not kept.

Column: Table_8.xlsx-Sheet1-Table_S8_Multivariate_Cox_regression_analysis_of_the_genes_selected_by_the_Random_Forest_algorithm
Caption: Click here for additional data file
Genes (10): MMP28, EPHX2, FBXO5, KIF15, LRIG1, ATP13A3, KIF20A, TMPRSS2, CTSV, BMAL2

Column: Table_4.xlsx-coefficient-Table_S3_Correlation_among_expression_levels_of_m6A_regulators; Table_4.xlsx-p_value-Table_S4_Correlation_among_expression_levels_of_m6A_regulators
Caption: Click here for additional data file
Genes (23): YTHDC1, METTL14, LRPPRC, FTO, METTL3, ALKBH5, IGF2BP1, YTHDC2, YTHDF1, RBM15, HNRNPC, YTHDF3, ZC3H13, IGF2BP3, WTAP, RBM15B, ELAVL1, CBLL1, YTHDF2, IGF2BP2, VIRMA, FMR1, HNRNPA2B1

Column: Table_1.xlsx-Sheet1-Table_S1_The_classification_of_23_m6A_regulators
Caption: Click here for additional data file
Genes (14): ALKBH5, VIRMA, FMR1, METTL14, WTAP, FTO, IGF2BP2, HNRNPC, RBM15, ELAVL1, CBLL1, RBM15B, IGF2BP3, ZC3H13

Column: Table_3.xlsx-cor_expr_methly-Table_S3_Correlation_of_m6A_regulators_and_DNA_methylation_in_the_TCGA_cohort
Caption: Click here for additional data file
Genes (22): RBM15B, YTHDC2, IGF2BP1, HNRNPA2B1, WTAP, METTL3, VIRMA, YTHDF3, FTO, ZC3H13, YTHDF2, LRPPRC, HNRNPC, YTHDC1, YTHDF1, ALKBH5, CBLL1, ELAVL1, RBM15, IGF2BP2, METTL14, IGF2BP3

Column: Table_7.xlsx-Sheet1-Table_S7_Univariate_Cox_regression_analysis_of_the_differentially_expressed_genes_among_three_clusters
Caption: Click here for additional data file
Genes (294): VRK2, DLC1, KIF11, KIF20A, BEND6, EZH2, ESYT3, ACADSB, DENR, CEP43, DUSP16, RPS6KA2, DEPDC1, NOL10, KIF18B, ERO1A, CAVIN2, MELK, POLR1F, ZNF367, KANK2, ALYREF, RHOBTB2, PITPNM3, GTSE1, C16orf89, RFTN1, ZNF516, ADIRF, IRX3, COPS5, CDC20, TTK, KIF15, ARRDC3, FOXD1, TYRP1, PIGR, LSM5, FAM162B, KIF14, SLC46A2, EWSR1, ALDH9A1, SFI1, SLC27A1, TNS1, NSUN2, MAD2L1, TUBGCP6, CEP55, PCLAF, SKA2, SFTPD, CENPM, PPWD1, E2F7, ADAM12, PEBP4, SGO2, NCAPG2, DPYSL2, UHRF1, PPP1R13B, PCBD1, PNPT1, TAPT1, SPAG5, E2F8, P3H4, BPNT2, CCT6A, RAD51AP1, NEK2, ATP13A3, MGLL, SNX30, NDC80, CHEK1, NPR1, BMAL2, YWHAG, KCNK3, TMEM163, FANCI, HYCC1, C1orf21, GARS1, KIF18A, PBK, TRIP13, PMF1, TLR5, C5orf34, C18orf54, ADAM17, FHL1, LIMD1, GINS1, GATAD2B, PCDH7, GUCY1A2, PARM1, TMEM91, CHEK2, NEDD4L, ASPM, CTSV, RPF2, ADH1B, KNTC1, SSBP1, NCAPG, CCDC34, SNRPD3, TRMT10B, TNRC6A, RBL1, IL1RAP, AMIGO1, TTF2, SASS6, TMEM108, TMEM125, RRM2, CENPF, CABLES1, SLC26A9, DBF4, FIGNL1, NKTR, CHTF18, TPX2, CDK6, SEMA3A, CCNE1, PLA2G1B, VAPA, NUF2, GPX3, SLC9A7, HLF, MMP28, PTTG1, FANCD2, SYNJ2, CENPK, VIPR1, BRIP1, SCLT1, SORCS2, RPL15, HPRT1, SNX33, TSTD1, TMPRSS2, UNC13B, CYFIP2, PSMG3, FBXO5, ZNF385B, SLFNL1, ERCC6L, CENPI, NUSAP1, TRIM59, PEBP1, GANC, CCNA2, PSPH, MICB, USP28, SLC22A31, BUB1, BRCA1, FBLN5, SP8, TNS2, FBP1, ATOH8, ADHFE1, ADAMTSL3, STEAP1, TOP2A, FOXA2, CDK1, RBM28, GOLGA8N, EPHX2, PTPRB, EMCN, MKI67, KIF4A, VRK1, STIL, EME1, NUDT1, NCAPH, ANKHD1, SURF4, ALDH2, DNMT3B, CHD9, MPLKIP, SNX6, AK1, DSN1, GDF10, KPNA2, RTCA, POLQ, RSRC1, MYLIP, PPAT, COL7A1, HELLS, MAMDC2, PLK4, CAT, RNPC3, G2E3, KNL1, TMED2, CTNNBIP1, NAPSA, HOPX, SUSD2, TCF21, LMNB1, INMT, STN1, CENPU, MRPS10, KLHL7, FRY, DUOX1, CYB5A, ATP11B, PRC1, WDHD1, MECOM, SELENBP1, YKT6, CDKN3, CYBRD1, DLGAP5, CGAS, CLEC14A, BIRC5, AVL9, RALA, TAF13, DUS4L, RNF216, SHCBP1, SLC16A1, UBE2C, IGF2BP3, CACNA2D2, NCAPD3, LTA4H, TOPBP1, NUP42, UBA6, RNF180, DEPDC1B, LRIG1, GPD1L, CENPN, CENPW, MCM8, MMD, BUB1B, CDC7, NKX2-1, CYP4B1, CDCA5, SLC4A1AP, HMMR, FOLR1, CENPE, ANLN, ORC6, KIF23, ADGRD1, HIGD1B, FHL5, BLM, HJURP, C1orf116, RAC1, SFTPB, CPB2, MTFR2
